Source: Rummagene, which extracts columns of genes from supplementary tables. Genes are given as human symbols even where the study used another organism, and not in the table's order.

Genes (6): C2 C3 C4A C5 C6 C7
Column: materials-13-01714.nxml--Clay
Caption: apparent density, tap density, and reduction ratio of the different clays are shown in **Table 3**  The apparent density, tap density, and reduction ratio of different claysC1C2C3C4C5C6C7C8

Paper: PMC7178663
